Paper: PMC6013252
Gene lists read by software from the paper's tables and supplementary files (Rummagene). Names were converted to human gene symbols, whatever the organism studied; row order is not kept.

Column: pone.0199530.s005.txt--V1
Caption: 1204 nodes and 2155 edges. The edge list of this network is provided in **S5 File**  The edge list of the CPPIN network.(TXT)  Click here for additional data file
Genes (659): AATF ABI3 ABL1 ACAT2 ACE ACIN1 ACO1 ACTA1 ACTG2 ACTN1 ACTN2 ACTR2 ACVR1 ACVR1B ADAM12 ADAM17 ADD1 ADRB2 ADSL ADSS2 AGFG1 AGO1 AGPAT3 AHCYL1 AHR AHSA1 AIFM3 AIMP1 AK1 AKT2 ALCAM ALDH2 ALDOA ALK ANAPC10 AP2A1 AP2A2 AP2M1 APP APPL1 AR ARF6 ARFGAP3 ARHGAP5 ARHGDIA ARHGDIB ARHGEF11 ARHGEF2 ARHGEF6 ARHGEF7 ARIH1 ARL8B ARPC1B ARR3 ARRB1 ARRB2 ASAP1 ASCC2 ATE1 ATF2 ATF3 ATF4 ATF6 ATG16L1 ATP1B3 ATP5PF ATP6V1E1 ATXN3 AURKA AXL BABAM1 BABAM2 BAG1 BANP BARD1 BATF2 BAX BCLAF1 BHLHE40 BHLHE41 BID BIN1 BIRC3 BIRC5 BLNK BMAL1 BMPR2 BPTF BRCA1 BRCC3 BRMS1 BTBD2 BTK BTRC C1QB CABP1 CALCOCO1 CALM1 CAMK2G CAMKK1 CANX CAP1 CAPNS1 CAPZA1 CASP3 CASP8 CAST CAV1 CAV2 CAV3 CBLB CCAR2 CCDC59 CCNA1 CCND1 CCR1 CCR5 CCR7 CCT3 CCT5 CD2 CD22 CD247 CD28 CD37 CD38 CD3E CD44 CD48 CD72 CD79A CD79B CD81 CDC20 CDC27 CDC42 CDC5L CDH1 CDK1 CDK16 CDK4 CDK5RAP3 CDK8 CDK9 CDKN1B CDKN2C CEBPB CEBPZ CENPO CEP57 CFL1 CHM CHUK CLTA CLTC CNDP2 CNNM3 CNTRL COG4 COLEC12 COMMD1 COMMD4 COMMD7 COMMD8 COPE COPS5 COPS8 CORO1C CRY2 CSDE1 CSF2RB CSF3R CSK CSNK1A1 CSNK1G1 CSNK2A1 CTBP1 CTNNB1 CTTN CUL1 CUL2 CUL4A CUL5 CXCL14 CXCL8 CXCR4 CYP11A1 CYTH3 DAAM1 DAB1 DAB2 DACH1 DAXX DBN1 DCAF6 DCP2 DCTN1 DCTN2 DEF6 DGKA DHPS DHX9 DLGAP4 DNAJA1 DNM1 DNM1L DNMT3L DOCK2 DOCK3 DOCK9 DOK1 DPF2 DSP DTNB DUSP1 DUSP10 DUSP3 DUT DYRK2 DZIP1 E2F1 E2F4 ECSIT EDARADD EEF1A1 EEF2 EGFR EGR1 EIF2AK4 EIF2S3 EIF3D EIF3F EIF3G EIF3H EIF3L EIF4E2 EIF4ENIF1 EIF4G1 ELAVL1 ELF1 ELF3 EML2 EPAS1 EPB41 EPHA3 EPHB2 EPN1 EPOR EPRS1 EPS15 ERBB2 ERBB3 ERBIN ERG ERLIN1 ERRFI1 ESR1 ESR2 EVL EXOSC1 EXOSC8 EZR FADD FANCC FBXL2 FBXO34 FBXW11 FBXW7 FCGR2A FGFR1 FGR FHL1 FHL2 FLNA FLNC FNBP1 FNTA FOS FOSB FOSL1 FOSL2 FOXO4 FSTL1 FUS FYB1 FYN GADD45G GAK GAPDH GAS7 GBP1 GEMIN5 GHR GJB1 GLI3 GLUL GNA13 GOLT1B GRB14 GRB2 GRIN1 GRIP1 GRN GSK3B GSR GSS GSTO1 GTF2I GYS2 HCK HDAC3 HDAC4 HDAC5 HDAC6 HDLBP HIF1A HIVEP3 HLA-A HLA-B HLA-C HNRNPA1 HNRNPA2B1 HNRNPC HNRNPF HNRNPK HNRNPM HRAS HSP90AA1 HSPA4 HSPBP1 HSPD1 HSPH1 HTRA2 ICAM1 ID2 IER3 IFIT3 IFNA2 IFNAR1 IFNAR2 IFNG IFNGR1 IKBKB IKBKE IKBKG IL17RA IL18RAP IL1R1 IL2 IL27RA IL2RB IL2RG IL33R IL4R IL6R IL6ST IL7R INPP5D INSR IPO5 IRAK1 IRF1 IRF3 IRF7 IRF8 IRF9 IRS2 ISG15 ITCH ITGA4 ITGB2 ITK JAK1 JAK2 JUN JUNB KAT5 KEAP1 KHDRBS1 KLRB1 KPNA1 KRT15 LAIR1 LATS1 LCK LCP2 LDLRAD4 LILRB1 LMO2 LRP1 LSP1 LST1 LTB LTBR LTK LYN MADD MAFK MALT1 MAP1B MAP2K2 MAP2K4 MAP3K14 MAP3K3 MAP3K7 MAP4 MAP4K1 MAPK10 MAPK11 MAPK13 MAPK14 MAPK8 MAPK8IP3 MAPK9 MARK2 MATK MDM4 MECOM MED15 MED6 MED7 MET MLF1 MOV10 MPG MRPS15 MS4A2 MSN MST1R MTDH MTSS1 MUC1 MVP MX1 MXD3 MYBBP1A MYC MYD88 MYH10 MYLK MYO1B NAP1L1 NASP NCOR1 NCOR2 NDE1 NEDD4L NEDD9 NEFH NEIL2 NFKB1 NFKB2 NFKBIA NFKBIB NFKBIE NIF3L1 NMD3 NMI NOLC1 NOTCH1 NPM1 NRGN NRP1 NSFL1C NSMAF NTRK1 NUCB1 NUP153 NUP37 OGT OPTN OSBPL3 OXSR1 PAK1 PCED1A PDCD11 PDCD6IP PECAM1 PEG10 PEX19 PFDN4 PFKL PGR PHB1 PHLPP1 PIAS4 PICK1 PIK3C2B PIK3CA PIK3CG PIK3R1 PIN1 PITPNA PKM PKN1 PLAUR PLCG1 PLEC PLEKHB1 PML POLR2A POLR2L POP5 POR POU2F1 POU2F2 PPARA PPARD PPFIBP1 PPIL3 PPM1A PPP2R1A PPP2R1B PPP4C PPP6R3 PRDX6 PRKACA PRKAR1A PRKCB PRKCD PRKCQ PRKCZ PRKN PRLR PRPF4 PSEN1 PSMA1 PSMA3 PSMA7 PSMB1 PSMB2 PSMC1 PSMC3 PSMD11 PSMD12 PSMD13 PSMD2 PSMD4 PSMD8 PSMD9 PSPH PTBP1 PTEN PTK2 PTK2B PTPN1 PTPN11 PTPN6 PTPRA PTPRC RAB14 RAB38 RAC1 RALBP1 RANBP9 RASSF1 REL RELA RELB RET RHOA RHOD RHOG RIPK1 RIT1 RNF111 RNF130 RNF5 RNF8 ROCK1 RPAP3 RPL23A RPL3 RPL36 RPLP0 RPS14 RPS27A RPS3 RPS6KB2 SAMD8 SCUBE3 SELPLG SENP2 SERBP1 SESN2 SGTA SH2D2A SH3KBP1 SHANK2 SHARPIN SHB SIRT1 SKAP2 SKIL SMAD1 SMAD2 SMAD3 SMAD4 SMAD5 SMURF1 SMURF2 SNX1 SNX6 SOCS6 SPACA1 SPNS1 SPRY2 SPTAN1 SPTBN1 SRC SRPK1 SSR4 STAM2 STAT1 STAT3 STMN1 STRADB STRAP SYK SYNCRIP SYNPO TAB2 TARDBP TERT TFG TGFB3 TGFBR1 TGFBR2 TIGAR TKT TLE5 TNFRSF14 TNFRSF1A TNFRSF1B TOP1 TP53BP1 TPM1 TRAF3IP2 TRIM13 TRIP12 TSPOAP1 TUBA4A TUBB3 TUBB4B TUBGCP2 UBA1 UBE2B UBE2D2 UBE2I UBE2L3 UBL4A UBR4 UBXN11 UFD1 VASP VAV1 VCP WAS ZNRD2

Column: pone.0199530.s005.txt--V2
Caption: 1204 nodes and 2155 edges. The edge list of this network is provided in **S5 File**  The edge list of the CPPIN network.(TXT)  Click here for additional data file
Genes (809): AAGAB ACOT8 AKT1 ALDOA ANP32E AP2M1 AP3S1 APAF1 APP AQP4 ARCN1 ARHGAP5 ARID3B ARPC1B ARR3 ARRB1 ARRB2 ASMTL ATG7 ATG9A ATP5ME ATP6V1E1 ATPAF2 BABAM2 BACE1 BAG1 BAIAP2 BBS7 BCAT2 BEGAIN BICD1 BIN1 BIRC5 BIRC6 BLMH BLTP2 BMF BTBD10 BTK C11orf68 C1orf116 CA2 CAD CALM1 CAMK1D CAMK2G CARD8 CAVIN2 CBFA2T3 CCM2 CCNG2 CCR5 CCT5 CD247 CD28 CD320 CD3E CD40 CD48 CD74 CD79B CD82 CDC20 CDC5L CDH23 CDK1 CDK16 CDK2AP1 CDKN1B CDKN2B CFL1 CHAF1A CIAO1 CKAP4 CLSTN1 CLTA CLU CNKSR1 COL18A1 COLEC12 COPG1 CORO1C CSK CSNK2A1 CTNNA2 CTTN CUL1 CXCR4 CYTH3 DAB2 DACT1 DBN1 DCBLD2 DDAH1 DDX4 DEAF1 DNAJA1 DNAJA2 DNAJC7 DNAJC9 DOCK2 DOCK5 DOCK8 DOK1 DUSP7 DYNC1LI2 E2F4 EEF1A1 EEF2 EGFR EIF1AX EIF2B2 EIF2S1 EIF2S2 EIF2S3 EIF3F EIF3G EIF3H EIF4EBP1 ELAC2 ELAVL1 EPB41 EPS15 ERBB2 ERBB3 ERLIN2 ESPL1 ESR2 ETHE1 EXOC3 EXTL3 EZR FAM117B FBXL2 FBXO21 FBXW11 FCHO2 FGD1 FGR FHL2 FLAD1 FLT3 FOS FOSB FOSL1 FOSL2 FUS FYN GADD45GIP1 GAK GAMT GCLC GCN1 GHR GJB1 GLG1 GNA15 GNAI3 GNB5 GOLGA2 GOPC GRB2 GRK6 GSN GSR GSTK1 GSTO1 GTF2F2 GTF2IRD1 GTF3C1 H1-0 H4C13 HAUS6 HCK HDAC1 HDAC2 HDAC5 HDAC6 HK1 HLA-A HLA-C HLA-DPA1 HLA-E HMGB2 HNF1A HNRNPA1 HNRNPA2B1 HNRNPAB HNRNPC HNRNPF HNRNPK HNRNPM HOXD13 HRAS HSD17B4 HSP90AA1 HSP90AB1 HSPA14 HSPA1L HSPB2 HSPB7 HSPH1 IARS1 IDH3B IFIT3 IFNAR1 IFNGR1 IFNGR2 IFT57 IGF2R IGFBP3 IGSF6 IL13RA2 IL17RC IL18 IL18R1 IL18RAP IL2RG IL4R IL5RA IL6R IL7R INPP5D INSR IRAK1 IRF2 IRF3 IRF4 IRF7 IRF9 IRS2 ISCA1 ISG15 ITGA4 ITGB1 ITGB1BP1 ITGB4 ITSN2 JAK1 JAK2 JUN JUNB KAT5 KCNJ10 KCNK5 KCNQ1 KEAP1 KHDRBS1 KIF11 KIF20B KIF5A KLF4 KLF6 KLHL32 KPNA1 KPNA4 KRT1 KRT10 KRT32 KRT85 LAIR1 LAP3 LARP1 LCK LCP2 LDHB LGALS3 LGALS8 LIG3 LILRB1 LMNA LMNB2 LPP LRP1 LRP10 LTBR LY86 LYN LYPLA1 MAFB MAFF MAGEA4 MAGED2 MAGI1 MAP1B MAP2K7 MAP3K3 MAP3K7 MAP4K1 MAP4K2 MAP4K4 MAP4K5 MAPK1 MAPK10 MAPK13 MAPK14 MAPK8 MAPK8IP1 MAPK8IP2 MAPK9 MAPRE3 MARCKSL1 MARK2 MAVS MBNL2 MCL1 MDFIC MDM2 MET MFAP3 MGST2 MID1 MIEN1 MIER1 MKKS MKLN1 MKNK1 MKNK2 MLLT10 MLXIPL MME MNDA MOB3A MOK MPG MS4A1 MSI1 MTA3 MTAP MTMR14 MTMR2 MTSS1 MX1 MYC MYD88 MYLK MYO1B MYO1F MYO1G NACA NAIP NAPG NASP NAT14 NCOA1 NDUFA9 NECAP2 NEDD4 NEFH NEK3 NET1 NEU1 NEU3 NF1 NFATC2 NFATC3 NFATC4 NFE2L1 NFKB1 NFKB2 NFKBIA NFKBIB NFKBIE NKRF NLRP2 NOL3 NOL9 NOLC1 NONO NOS1AP NPM1 NR2C2AP NR3C1 NRP1 NSFL1C NSUN2 NTRK1 NUDT9 NUP50 NUP62 NUTF2 OGT OIP5 OSBPL3 OSTF1 PABPC4 PAFAH1B1 PAG1 PAK1 PAPSS2 PARVG PAX6 PCBD1 PCID2 PCM1 PCMT1 PCYT1B PDCD6 PDCD6IP PDGFRA PDIA4 PFDN4 PFDN5 PFKL PGAM5 PGAP6 PGK1 PHB1 PHLPP1 PHOX2A PI4KA PIAS4 PIK3C2B PIK3CG PIK3R1 PIN1 PKIA PKM PKN1 PKN2 PLA2G4A PLAUR PLCG1 PLCG2 PLD3 PLEC PLEKHA1 PLEKHH3 PLEKHN1 PLK1 PNMA8A POLR2A PPARG PPFIBP1 PPIB PPIC PPIL3 PPIP5K1 PPM1A PPP1CA PPP2CB PPP2R5E PPP4C PPP5C PPP6R3 PRKCB PRKCD PRKCQ PRKD1 PRKD2 PRKDC PRKG1 PRKN PRLR PRMT5 PRNP PRPF4 PRPSAP1 PRSS3 PSMA3 PSMA7 PSMB2 PSMC1 PSMC3 PSMD11 PSMD12 PSMD13 PSMD2 PSMD4 PSMD8 PSMD9 PSME1 PSMG1 PTBP1 PTEN PTGER3 PTGES3 PTGS2 PTK2 PTK2B PTPN11 PTPN5 PTPN6 PTPRA PTPRC PTPRF PTPRJ PUM1 PUM2 PYCR1 RAB3D RAB3GAP2 RAB8B RALBP1 RANBP1 RANBP6 RANBP9 RAPGEF1 RASA1 RASSF1 RASSF5 RB1 RBL1 RCL1 REEP6 REL RELA RELB REPS2 RGS10 RGS14 RGS7 RIPK1 RIT1 RNF213 RNF216 RNF25 RNH1 RPL18 RPL23A RPL3 RPL36A RPLP0 RPS14 RPS3 RPS6KB2 RRBP1 RREB1 RRP12 RUNX2 RXRA S100A6 S100A8 SARAF SART1 SAT1 SCAMP3 SCARA3 SCP2 SEC31A SELL SEMG2 SENP2 SERBP1 SERPINB3 SERPINH1 SF1 SFN SGTA SH2D2A SH3KBP1 SHANK2 SHB SIGIRR SINHCAF SIRT1 SIX4 SKAP1 SKP1 SLC16A4 SLC18A2 SLC19A2 SLC25A10 SLC25A12 SLC25A22 SLC25A3 SLC25A5 SLC2A4RG SLC30A5 SLC30A7 SLC39A13 SLC6A12 SMAD2 SMAD3 SMAD4 SMARCD3 SMARCE1 SMPD1 SMURF1 SMURF2 SNAI1 SNAP23 SNAP91 SNAPIN SNRNP70 SNRPD3 SNRPF SNW1 SNX2 SOD1 SORD SPART SPAST SPATS2L SPEN SPI1 SPIN1 SPNS1 SPPL2A SPRY2 SPTAN1 SPTBN1 SQOR SRC SRF SRI SRP14 SRPK1 SRSF7 ST13 STAG1 STAM2 STAT1 STAT2 STAT3 STAT4 STAT6 STAU1 STAU2 STING1 STOML2 STRADB STRAP STRN3 STUB1 SUZ12 SWAP70 SYK SYN1 SYNM SYNPO SYT1 SZT2 TAB2 TAF1 TAOK3 TAP1 TARS3 TBK1 TBL1X TBPL1 TCF12 TCF4 TCL1A TFAP2A TFG TGFBR1 TGFBR2 TGFBR3 TGIF1 TICAM1 TIFA TIRAP TJP1 TKT TLE1 TLR6 TM9SF3 TMOD3 TNFRSF14 TNFRSF1A TNFRSF1B TNFRSF25 TNFSF11 TNFSF13 TNFSF13B TNIK TNIP2 TNK2 TNPO1 TNRC6A TOB1 TOM1 TOP1 TP53BP2 TPI1 TPM1 TPM2 TPM3 TPX2 TRADD TRAF1 TRAF2 TRAF3 TRAF3IP2 TRAF6 TRAP1 TRAPPC13 TRAPPC2L TRAT1 TRIM26 TRIM5 TRIM68 TRIM9 TRIP12 TRIP4 TRIP6 TRO TSC2 TSC22D1 TSC22D3 TSG101 TSNAX TSPAN3 TSPYL1 TSR3 TTPAL TUB TUBA1A TUBA1B TUBA4A TUBB TUBB3 TUBB4B TUBGCP2 TUFT1 TUT7 TXN TXN2 TYK2 TYRO3 TYROBP U2AF1 U2AF2 UBA1 UBA2 UBA6 UBC UBE2D1 UBE2D2 UBE2D3 UBE2E1 UBE2E3 UBE2G1 UBE2I UBE2L3 UBE2V2 UBE3A UBL4A UBQLN1 UBQLN4 UCHL1 UCHL3 UCHL5 UFD1 UGGT1 ULK1 ULK2 UPF2 USF2 USP33 USP4 USP45 UTP14A UTRN UXT VAPA VARS1 VASP VAV1 VCP VCPIP1 VDR VHL VIM VPS26A VPS36 VPS41 VPS4B VRK1 VSIG4 WARS1 WAS WASF3 WDR1 WDR36 WDR48 WDR73 WEE1 WIPF1 WSB1 WWP2 XIAP XPNPEP3 XPO1 XPR1 YBX1 YEATS4 YWHAB YWHAE YWHAG YWHAZ YY1 ZAP70 ZBTB48 ZBTB7A ZBTB7B ZC3HAV1 ZEB2 ZFP36L1 ZFR ZMAT3 ZMIZ2 ZMYM3 ZNF207 ZNF41 ZNF557 ZNHIT6 ZYX

Column: pone.0199530.s004.txt--Intermediate
Caption: 103. The number of times each of these intermediate proteins occurred was also determined (**S4 File**)  The intermediate proteins of the shortest paths.The number of occurrences of each of the intermediates is also mentioned in the file.(TXT)  Click here for additional data file
Genes (103): ADRB2 APP AR ARIH1 ATF3 ATF4 BIRC5 BTK BTRC CCR5 CD247 CD48 CSF3R CSK CSNK2A1 CUL1 CYTH3 DNMT3L EEF2 EGR1 ELAVL1 EPS15 ERLIN1 ESR2 FBXW11 FOS GOPC GRB2 HDAC4 HDAC5 HDAC6 HLA-A HNRNPA2B1 IFNAR1 IFNAR2 IFNGR1 IFNGR2 IKBKG IL17RA IL17RC IL18R1 IL18RAP IL1R1 IL27RA IL2RG IL33R IL6R IL6ST IL7R INSR IRAK1 IRF3 IRF9 ISG15 JAK1 JUN JUNB KPNA1 LCK LYN MAP3K7 MAPK14 MAPK8 NFKB1 NFKB2 NPM1 PARVG PIK3R1 PKN1 PLCG1 PRKCB PRKN PSMC3 PSMD2 PTPN6 RAC1 RALBP1 REL RELA RIPK1 SERBP1 SMAD2 SMURF2 SRC STAT1 STAT3 SYK TGFBR1 TGFBR2 TNFRSF14 TNFRSF1A TNFRSF1B TOM1 TPM1 TRAF2 TRAF3IP2 TRAF6 TSR3 UBC UBE2L3 VAV1 VCP WAS

Column: pone.0199530.s007.xlsx-Sheet1-Unnamed_1
Caption: retained, and in addition, 10 other genes that encode central proteins were also selected (**S1 Table**)  In addition to 24, 10 other genes showed up in microarray data analysis after removing RA samples clustered with healthy controls.(XLSX)  Click here for additional data file
Genes (34): AR ATF3 BTK CCR5 CD3E CD48 CSF2RB CXCR4 EGFR EGR1 FOS FOSB IFNAR2 IL2RG INPP5D IRS2 JUN LAP3 LCK LCP2 LRP1 MAP1B MX1 MYC PIK3R1 PRKCB PTPN6 PTPRC RELB SPRY2 SYK TNFRSF14 VAV1 WAS
